Paper: PMC11285292
Gene lists read by software from the paper's tables and supplementary files (Rummagene). Names were converted to human gene symbols, whatever the organism studied; row order is not kept.

Column: 12014_2024_9496_MOESM1_ESM.docx-0-Gene_symbol
Genes (39): ANG APMAP APP BASP1 BLVRB C1QB CDH6 COL6A3 COLEC10 DKK3 FAH FAM3C FLT4 IGFBP5 ISLR ITGB1 KRT6C KRT72 KRT77 LOC102723407 MMRN1 MSN NID1 POSTN PRAP1 PRKCSH PSMA7 RARRES2 S100A9 SBSN SELP SPARCL1 TFRC TGOLN2 TKT TNC VCL YWHAZ ZFP14

Column: 12014_2024_9496_MOESM1_ESM.docx-1-Gene_symbol
Genes (20): ACE CD44 CDH1 CDH2 DBH HLA-A HLA-C ICAM2 IGFBP2 ISLR LYVE1 MST1 PCSK9 PLA2G7 RARRES2 SAA4 SOD2 SPARC VCL YWHAZ
